Gene lists read by software from the paper's tables and supplementary files (Rummagene). Names were converted to human gene symbols, whatever the organism studied; row order is not kept.

Genes (20): AMFR, AP4S1, ATL1, BSCL2, CAPN1, COQ4, GBA2, HPDL, KIF5A, KLC2, L1CAM, PCYT2, PNPLA6, RNF170, SLC16A2, SLC33A1, SPAST, UBAP1, VPS37A, WASHC5
Column: fnins-18-1424025.nxml-Table_1-Human_genes

Paper: PMC11222423
